Paper: PMC12136153
Source: Rummagene, which extracts columns of genes from supplementary tables. Genes are given as human symbols even where the study used another organism, and not in the table's order.

Column: pbio.3002989.s014.xlsx-table_S2_-_Genes_in_2B-Unnamed_5
Genes (33): ABHD2 ALS2 ARX ASXL2 ATP13A1 CTDSPL DDX17 DUS3L EIF3H GFI1B GFM1 GLG1 GTF2B HEATR1 LACTB2 LRCH3 MPDU1 MYO3A NDUFV1 PHB1 PRIM2 RNGTT SLC4A7 SOX2 STK24 TPGS2 TRIB2 TTC14 TTLL8 WNT1 WNT10A WNT6 WNT9B

Column: pbio.3002989.s016.xlsx-table_S4_-_Head_DEGs-Unnamed_3
Genes (45): BTK C8orf82 CAT CBLB CDK5R1 CLASP1 CLSTN2 CRYAB DHX34 EPB41L2 FAM13A FAR1 FBN1 FCHSD2 GADL1 GLIS2 HDC KAT2B KCNA2 MSI1 MUC2 NID1 NME6 NPSR1 OLFML2B PAPLN PARVA PLEKHA5 PPP1R14B PPP2R3A RORB SCD SETMAR SH3GL1 SLC16A12 SLC35F6 SLC8A3 SMNDC1 SNX27 SRSF7 SSTR5 TFAP2A TLN1 TRMT1 UBE2K

Column: pbio.3002989.s017.xlsx-table_S5_-_Brain_DEGs-Unnamed_10
Genes (405): ABHD12B ABL1 ABLIM3 ACAP2 ACAT1 ACLY ACOX2 ACSS3 ACTR1A ACVR2A ACY1 ADCY7 AFMID AHSA1 ALAD ALDH3A2 ALG12 AMDHD2 AMMECR1L ANKRD50 APC2 ARHGAP1 ARID3A ARID4B ASCL1 ASH1L ASS1 ASTE1 ATG2B ATL2 ATP6V1A ATPAF1 BAG6 BLTP1 BLTP3B BLVRB BOLL BRCA2 BRF1 BRSK1 BRWD3 CACNA2D4 CACNB2 CACYBP CAMTA2 CAT CC2D1A CCNB2 CCND3 CCNK CDC50A CDK5R1 CDKL1 CES2 CES5A CHAT CHD7 CLASP1 CNBP COL5A2 COMP COX17 CPLX1 CPM CPT1A CRBN CREG1 CRNKL1 CRY2 CRYAB CSDE1 CSK CSTF3 CTCF CYP4V2 CYTH1 DAB2 DCAF13 DDR2 DDX24 DENND5B DENR DGAT2 DGCR8 DGKD DHX37 DIRAS1 DLG5 DLGAP1 DMXL1 DNAI2 DNAJB5 DNAJB6 DOCK3 DPAGT1 DRD2 DROSHA DST DTD1 ECPAS EFR3A EIF2AK3 EIF3E EIF3M ELMO3 EPHX1 ERC1 ETF1 EXOSC10 FAM185A FBL FBXL16 FER1L6 FGFR1OP2 FHOD1 FKBP8 FOXJ2 FSCN1 FUT8 GABBR1 GABBR2 GAK GAPVD1 GAS2 GLRA3 GPKOW GRK3 GSAP GSTO1 HADHB HCCS HDAC11 HID1 HIGD1A HIKESHI HIVEP1 HNRNPK HNRNPLL HORMAD1 HPD HSP90AB1 HSP90B1 HSPA4 HSPG2 HTT HYAL1 IFRD1 IL16 IMMT INO80C INPP1 IQSEC1 IRAK4 IRF2BP2 ITIH5 ITPA ITPR1 JAK2 JAZF1 KCNT2 KCTD10 KDM2A KIAA1143 KIF16B KIF21B KIF2A KMT2A L3MBTL3 LAS1L LIX1L LLGL1 LMTK1 LOXL4 LPCAT2 LRP4 LRRC49 LSM7 MADD MAFG MAK16 MAP1B MAP3K15 MARS2 MBD2 MCM6 MCM8 MDM2 MEAF6 MED13L MED14 MEGF8 METTL5 METTL6 MEX3C MGAT2 MGME1 MICALL1 MICU1 MIF4GD MINPP1 MIOS MKRN2OS MRE11 MSI1 MTMR4 MTMR6 MTOR MYC MYO1D MYO3A MYO5A NAP1L1 NBN NDE1 NEURL4 NF1 NFKBIA NKIRAS1 NKX2-1 NLK NME6 NOC2L NOL9 NOP16 NOP58 NOP9 NOVA1 NPEPL1 NPRL3 NRF1 NRXN2 NSF NT5DC3 NUAK1 NUB1 OAT OLFML2B ORC5 OSBPL1A OTUB1 OVCA2 PABPC4 PACSIN3 PAK1IP1 PALS1 PAPSS2 PAQR4 PARD3 PASK PCM1 PCSK2 PDCL PEX2 PFDN4 PGAP6 PGS1 PHC2 PIK3CB PITPNM2 PLAA PLCG2 PLD4 PLD6 PLPP1 POLR2M PPEF1 PPIE PPM1L PPP1R15A PPWD1 PRIM2 PRKCA PROX1 PRPF31 PRUNE2 PTBP2 PTGES3 PTS PUM2 PUM3 PUS3 RAB21 RABGAP1 RANBP10 RASGRF1 RB1CC1 RBM15B RGN RHBDL3 RILPL1 RMND1 RNF20 RPL12 RPL23 RPS20 RPS6KA2 RRS1 RSF1 RSL1D1 RSPH4A RUVBL2 SAPCD2 SCG5 SEC14L2 SEC23IP SEMA5A SEPHS1 SERHL2 SERPINI1 SETMAR SF3B4 SGCE SGSM2 SH3BP5L SHCBP1 SIRT7 SLC16A12 SLC24A2 SLC29A1 SLC35F1 SLC6A3 SLC9A8 SLK SMC6 SNRK SNRPC SNRPF SNTA1 SNTG1 SNX2 SOCS7 SPON1 SPRED2 SPTBN1 SPTBN5 SRBD1 SREK1 STIP1 STX1A STX6 SULF1 SYT2 TAOK1 TBC1D16 TBC1D25 TBCB TDRD6 TEX2 TIMP3 TLN1 TM7SF3 TMEM201 TNNI1 TP53RK TPCN1 TPP2 TRDMT1 TRMT6 TSC1 TTC27 TTC28 TTC7B TTLL5 TUBGCP2 U2SURP UAP1 UBE2H UBE2K UBE3A UBE4B UBR4 UCHL5 UFD1 UGP2 UGT2A1 UNC13C UNC5C UNC79 UNC80 UPB1 UQCRQ USP14 USP38 UTP18 UTP4 UTP6 VPS26B WASHC5 WDR26 WDR7 WDR81 WDR89 WNT11 XPNPEP1 XPO7 XYLT2 YPEL2 YTHDC2 ZCWPW1 ZFAND6 ZFYVE28 ZMAT5 ZMIZ1 ZPR1 ZSWIM8

Column: pbio.3002989.s018.xlsx-table_S6_-_Lobe_DEGs-Unnamed_10
Genes (196): A2ML1 ABRA ACAA2 ACY1 ADAMTSL1 AGMO AMACR AMPD3 APLP2 APMAP ARHGAP1 ARHGAP6 ARID4B ARL8B ASAP1 ATP5F1B B3GALT1 BANF1 BCAR3 BCAS2 BUD13 BZW2 C1GALT1 CAPZA2 CASC3 CDKL1 CES5A CFAP52 CHCHD2 CHSY1 CLSTN2 CNKSR2 CNOT3 CRBN CRYAB CWF19L1 CYP4V2 DDAH1 DDI2 DDIT4L DDX3X DEPDC5 DHX38 DNAJB5 DNAJB6 DTL EPHX1 EPHX4 ERCC1 EYS F13A1 FBXL16 FEM1B FHOD1 FKBP8 G3BP2 GBA1 GCLC GGPS1 GLG1 GMPPB GPKOW GPT2 GRIN2B GSTCD HADHA HDAC11 HDAC2 HDHD3 HELQ HSP90AB1 HSPA4 HYDIN IDH1 IFT20 IFT46 INO80C IRF2BP2 KATNA1 KCNB1 KCNIP1 KCNT2 KIF18A KLC4 KRT76 LARP7 LCT LDB2 LHFPL2 LIG4 LSAMP LYST MAP3K13 MAPK10 MAPKAPK3 MCRS1 ME1 MED13L METTL15 MFSD8 MGST1 MIOS MIX23 MLLT6 MMP15 MOCS3 MOV10L1 MSH6 NME6 NOP9 NPDC1 NRF1 NSUN5 NUP214 OGT OLFML2B PAK1IP1 PAN3 PC PCSK2 PDE8B PGLYRP1 PHYHD1 PKNOX2 PLAA PLD4 PNLIP PNPLA8 POLR1F PPP2CB PPP6C PPWD1 PRPF31 PRSS41 PSMA6 PSMC4 PTGR1 RBM45 RCOR3 REXO4 RFC2 RHOBTB1 RNASEH2A RPE RPN2 RSPH4A RYR2 SBDS SHCBP1 SLC9A8 SNX8 SOAT1 SPG21 SPRYD7 SSR3 STX6 SUFU TAF1 TBC1D16 TBC1D4 TDRD9 TGOLN2 TIMP3 TMCC2 TMEM33 TMEM87A TREX2 TRMT1 TRPC1 TSBP1 TSPO TTBK2 TTC5 TTLL12 TTYH2 U2SURP UAP1 UBE2K UBE2N UCHL5 UFD1 UGT2A1 UNC5C USP14 USP38 UXT WARS1 WDR75 XPNPEP1 XPNPEP2 ZCWPW1 ZDHHC8 ZEB2 ZFAND2B ZMAT5 ZNF608

Column: pbio.3002989.s019.xlsx-table_S7_-_Retina_DEGs-Unnamed_10
Genes (137): ABHD18 ACOX2 ALDH18A1 ARID4B ARL8B ATP6V1B2 ATP6V1E1 ATP8B2 AURKA BACC1 BCKDHB BCO2 CBX1 CES5A CHMP4B CHRAC1 COG1 CORO7 CTSE CUL2 DDRGK1 DENND4B DFFB DHCR24 DICER1 DNA2 DNAJB6 DUS4L ECE2 EIF4E EPHX1 ERCC1 FABP5 FAM151B FTHL17 GADL1 GFM2 GLE1 GORAB GPR107 GPS1 GSAP GSS HYDIN HYKK IFI30 IMMP1L ISCA2 ISCU KCNN2 KCNT2 KIFC1 KIRREL1 KMO LCT LMO1 LONP1 MASTL MBNL2 MBOAT7 MDN1 MED20 MFAP1 MGST1 MIGA2 MNAT1 MOCS3 MYO3A NCAM2 NDUFS4 NEURL2 NGDN NINL NME6 NMUR1 NOP16 NPEPL1 NPSR1 NUP50 PAK1IP1 PBK PDPR PEX5L PFAS PGM1 PGS1 PHYKPL PLD4 POLA2 PPCS PPIF PPIP5K2 PSMD9 PXDN RIC1 RIF1 RSPH3 RYR2 SACM1L SAMM50 SART1 SETD2 SETMAR SGPL1 SGSM2 SLC25A37 SLC25A44 SLC30A2 SLC30A9 SMC5 SOAT1 STX6 SUGT1 TBC1D20 TH THAP9 THOC3 TIMP3 TMEM259 TOP1 TPI1 TRAPPC9 TREX2 TRMT1 TSC22D2 TSNAX UBE2K UBE3C UGT2A1 UNC5C USP46 VAMP2 VDAC2 VPS50 ZCCHC24 ZFAND6 ZMAT2
